Paper: PMC7940411
Source: Rummagene, which extracts columns of genes from supplementary tables. Genes are given as human symbols even where the study used another organism, and not in the table's order.

Column: 41598_2021_83742_MOESM2_ESM.docx-0-Gene
Caption: Supplementary Information
Genes (7): ABCG2, CES2, CXCL8, CYP2B6, GAPDH, PCK1, PPARGC1A

Column: 41598_2021_Article_83742.nxml--Gene_symbol
Caption: is at least one PXR binding site on the promoter of these genes. Table **4**  Predicted sequences that PXR bind on the gene promoters listed below with the highest scoresCES2ABCG2PCK1PPARGC1ACYP2B6
Genes (5): ABCG2, CES2, CYP2B6, PCK1, PPARGC1A
